Paper: PMC12838118
Gene lists read by software from the paper's tables and supplementary files (Rummagene). Names were converted to human gene symbols, whatever the organism studied; row order is not kept.

Column: animals-16-00329.nxml-Table_2-Gene
Genes (12): BMP2 CTSK GAPDH IL10 IL2 IL4 IL6 MMP9 RUNX2 TNFRSF11B TNFSF11 VEGFA

Column: animals-16-00329.nxml-Table_6-Parameter
Genes (7): BMP2 CTSK MMP9 RUNX2 TNFRSF11B TNFSF11 VEGFA
